Source: Rummagene, which extracts columns of genes from supplementary tables. Genes are given as human symbols even where the study used another organism, and not in the table's order.

Genes (45): GATA3 WNT5A WWC1 WT1 DUOXA2 HOXA11 WNT10B PRKCZ PLA2G4F SFRP2 WNT2B CACNA2D2 ATP1B1 FXYD2 ADCY8 RASSF6 CACNG6 CAMK1G MYLK CAV1 LIPA TWIST1 BMP7 IRS1 WNT16 ATP1A2 CACNA1D KCNN4 APOD LIPG CDH1 RYR2 AACS APOE TESC CYP7A1 LEP DLG3 MYL9 KCNMB1 ASGR2 NKX3-1 ATP1B2 MYL6B AREG
Column: fgene-13-844833.nxml--Gene_symbol
Caption: pathway (VAF-specific) and the hippo signaling pathway (VAF-specific) at 3 months are shown in **Table 1**  Deposit-specific DEGs enrichment in the lipid metabolic process (SAF-specific), sexual development (VAF-specific), hormone signaling pathway (VAF-specific) and Hippo signaling pathway (VAF-specific) at 3 monthsCYP7A1APODLEPLIPGAACSAPOEIRS1CAV1LIPATWIST1HOXA11WT1NKX3-1GATA3WNT2BGATA-6SFRP2WNT5ATESCKCNN4ASGR2CACNG6KCNMB1PLA2G4FADCY8CACNA1DFXYD2MYL9CACNA2D2DUOXA2MYLKCAMK1GATP1B2ATP1A2ATP1B1MYL6BRYR2WWC1CDH1WNT16RASSF6AREGDLG3PRKCZWNT10BBMP7

Paper: PMC9008487
